Paper: PMC6589892
Gene lists read by software from the paper's tables and supplementary files (Rummagene). Names were converted to human gene symbols, whatever the organism studied; row order is not kept.

Column: 12915_2019_674_MOESM3_ESM.xlsx-RawTableofAllSignificantGeneFra-Unnamed_1; 12915_2019_674_MOESM3_ESM.xlsx-RawTableofAllSignificantGeneFra-Unnamed_2
Caption: of 78 UGFs across the two populations showed significant evidence of imprinting (Additional files **3**)  78 significant unique gene fragments. All UGFs with FDR q < 0.1, prior to manual curation. (XLSX 113 kb)
Genes (41): ADAM23, AKIRIN1, CHRNE, CTSZ, EHHADH, FAM50B, GRB10, HM13, IGF1R, IGF2, IGF2BP3, KCNJ12, KCNQ1, L3MBTL1, LPAR6, LTV1, MKRN3, MRPS27, MSH2, NAA60, NAP1L5, NEK10, ODAD3, PCM1, PEG10, PEG3, PER3, PFAS, PPEF2, PXDC1, RB1, SGCE, SGK2, SH2D3C, SNU13, UNC79, ZDBF2, ZNF331, ZNF597, ZNF613, ZNF714

Column: 12915_2019_674_MOESM6_ESM.xlsx-LCL_WB_Comparison_Zink_Baran_Ba-Additional_file_6_Comparison_of_LCL_WB_imprinting_results_with_previous_studies
Caption: in GTEx, with one additional gene identified as “putatively imprinted” (Fig. 2, Additional file **6**)  Comparison of LCL/WB imprinting results with previous studies. We list all genes identified as imprinted either in our dataset, as well as those reported as imprinted in recent studies that used RNAseq data in either the GTEx cohort or the Icelandic population. (XLSX 41 kb)
Genes (140): ACTL10, ADAM23, ADAMTSL5, ADNP2, AMPD3, ANO1, ATP10A, BLCAP, BMP8A, C17orf107, CALCR, CDKN1C, CEP41, CHRNE, CHTF18, CMKLR2, CPA4, CPA5, CST1, CTNNB1, CTSZ, CYSLTR2, DBNL, DDA1, DDC, DEFB124, DGCR6, DHFR, DIRAS3, DLGAP2, DLK1, DLX5, EHHADH, EIF1, ERLIN2, FAM50B, FANCC, FRG1, GET1, GLIS3, GNAS, GNG7, GRB10, HERC3, HM13, IGF1R, IGF2, IGF2BP3, IGF2R, INTS4, ITPK1, KCNK9, KCNQ1, KIF25, KLF14, L3MBTL1, LIN28B, LPAR6, LRRTM1, MAGEL2, MAGI2, MEST, MKRN3, MYO1D, MYOM2, NAP1L5, NAPRT, NDN, NECAB3, NEK10, NELFCD, NLRP2, NNAT, NTM, NUDT12, NXPE3, OSBPL5, PABPC4, PARD6G, PAX8, PEG10, PEG3, PER3, PHACTR2, PHLDA2, PID1, PLAGL1, PMF1, PPP1R9A, PRMT2, PRSS21, PRSS50, PTCHD3, PXDC1, RB1, RBP5, RCBTB2, RTL1, SCARA5, SGCE, SGK2, SLC22A23, SLC22A3, SLC46A2, SLC67A1, SLC6A12, SNRPN, SNURF, SPMAP2L, SYCE1, TCTA, TFPI2, TIPARP, TP73, TRAPPC9, UBE3A, UGT2B4, UTS2, WDR27, WIF1, WT1, ZC3H12C, ZDBF2, ZFAT, ZIM2, ZNF135, ZNF154, ZNF217, ZNF264, ZNF331, ZNF431, ZNF595, ZNF597, ZNF613, ZNF665, ZNF677, ZNF714, ZNF761, ZNF813, ZNF835

Column: 12915_2019_674_MOESM6_ESM.xlsx-LCL_WB_Comparison_Zink_Baran_Ba-Unnamed_4
Genes (139): ADAM23, ADAMTSL5, ADNP2, AMPD3, ANO1, ATP10A, BLCAP, BMP8A, C17orf107, CALCR, CDKN1C, CEP41, CHRNE, CHTF18, CMKLR2, CPA4, CPA5, CST1, CTNNB1, CTSZ, CYSLTR2, DBNL, DDA1, DDC, DEFB124, DGCR6, DHFR, DIRAS3, DLGAP2, DLK1, DLX5, DNAAF5, EHHADH, EIF1, ERLIN2, FAM50B, FANCC, FRG1, GET1, GLIS3, GNAS, GNG7, GRB10, HERC3, HM13, IGF1R, IGF2, IGF2BP3, IGF2R, INPP5F, INTS4, ITPK1, KCNK9, KCNQ1, KIF25, L3MBTL1, LIN28B, LPAR6, LRRTM1, MAGEL2, MAGI2, MEST, MKRN3, MYO1D, MYOM2, NAA60, NAP1L5, NAPRT, NDN, NECAB3, NEK10, NELFCD, NLRP2, NNAT, NTM, NUDT12, NXPE3, OSBPL5, PABPC4, PARD6G, PAX8, PEG10, PEG3, PER3, PHACTR2, PHLDA2, PID1, PLAGL1, PMF1, PPP1R9A, PRMT2, PRSS21, PTCHD3, PXDC1, RB1, RBP5, RCBTB2, RTL1, SCARA5, SGCE, SGK2, SLC22A23, SLC22A3, SLC46A2, SLC67A1, SLC6A12, SNRPN, SNU13, SPMAP2L, SYCE1, TCTA, TFPI2, TIPARP, TP73, TRAPPC9, UBE3A, UGT2B4, UTS2, WDR27, WIF1, WT1, ZC3H12C, ZDBF2, ZFAT, ZIM2, ZNF135, ZNF154, ZNF217, ZNF264, ZNF331, ZNF431, ZNF597, ZNF613, ZNF665, ZNF677, ZNF714, ZNF761, ZNF813, ZNF835
